Paper: PMC12399655
Source: Rummagene, which extracts columns of genes from supplementary tables. Genes are given as human symbols even where the study used another organism, and not in the table's order.

Column: Presentation1.pdf-8-Unnamed_1
Genes (11): ADH4 CDC20 CFHR3 CYP2C9 RAMP3 RDH16 SERPINE1 SLC16A11 SPP1 SPP2 TRNP1

Column: Presentation1.pdf-10-Unnamed_0
Genes (10): ADH4 CDC20 CFHR3 CYP2C9 RAMP3 RDH16 SERPINE1 SPP1 SPP2 TRNP1

Column: Presentation1.pdf-11-Unnamed_0
Genes (8): ADH4 CDC20 CFHR3 CYP2C9 RDH16 SPP1 SPP2 TRNP1
